Paper: PMC11705369
Gene lists read by software from the paper's tables and supplementary files (Rummagene). Names were converted to human gene symbols, whatever the organism studied; row order is not kept.

Column: pr4c00566_si_002.xlsx-RF_Proteins-gene_ID
Genes (30): A2M AHSG ALB APOB B2M C5 CLU CST3 DSG1 FGB FGG FN1 FTL GNPTG IGFBP2 IGFBP3 IGFBP4 IGFBP7 KRT16 KRT5 KRT6A KRT6B KRT9 LGALS3BP LTF RBP4 RPS27A SH3BGRL3 TGFBI TMSB4X

Column: pr4c00566_si_004.xlsx-Annotation_Proteome-Gene_Symbol
Genes (538): A2M ABCC11 ABCG2 ACE2 ACSL4 ACY1 ADGRG1 AHSG AK5 AKAP12 AKTIP ALAS1 ALDH3A1 ALDOC ALKBH6 AMD1 AMIGO2 ANLN ANTKMT ANTXR1 AP4M1 APLP2 APOB APP ARHGAP1 ARHGEF28 ARID4B ARL13B ARMCX3 ARPP19 ARSD ASPHD1 ATP13A1 ATP1B1 ATP1B3 ATP2A2 B2M B4GALT1 BASP1 BBX BLTP1 BNIP3L BRD2 BRSK2 BSDC1 BSG BTF3 BUD31 C19orf53 C5 C5orf24 CACTIN CALM1 CAPRIN1 CARHSP1 CBR3 CCDC57 CCDC80 CCN1 CCNA2 CCNB1 CCND3 CCNT1 CD46 CD59 CD63 CD81 CDC123 CDC20 CDC73 CDCA5 CDCA7L CDK1 CDK4 CDK7 CEACAM6 CEBPB CEBPZOS CFAP298 CHCHD2 CIRBP CKAP2 CLDN2 CLPX CLTA CLU CNTN1 CNTNAP3 COL18A1 COMMD7 COQ10B COX5A COX5B COX6B1 COX7C CPD CPLX2 CRIP2 CRIPT CRTAP CRYBG3 CSGALNACT2 CSNK1D CST3 CSTB CTR9 CTSB CTSD CTSF CTSL CTSS CUTA CWC25 CXCL5 CYBA CYBC1 CYP24A1 CYP51A1 CYTH1 DBI DDA1 DDX47 DDX56 DENND1A DERA DHFR DHX37 DHX40 DHX57 DKK1 DNAJA1 DNAJB6 DPAGT1 DSC2 DSG1 DSP DTL DUSP11 DYNLT1 EDC4 EDEM3 EDF1 EFR3B EIF1AX ELF3 EMC4 EMC7 EMP3 EPCAM EPPK1 ERH ESF1 ETNK1 EXT2 F2RL1 FA2H FADS1 FADS2 FAM168A FAR1 FBXO22 FBXW11 FCGBP FDX2 FEN1 FGB FGG FLG FLG2 FLYWCH2 FN1 FNDC3B FOXA2 FRMD3 FTL FUS GAK GALNT13 GEMIN5 GHITM GLIS3 GNB1L GNL2 GNL3L GNS GOLM1 GPKOW GYG2 H1-2 H2AC20 H2AC7 H2AJ H3-3A HBA1 HCCS HELLS HIGD1A HLA-C HLTF HMGN1 HMOX1 HNRNPDL HPGD HRNR HUS1 IGFBP2 IGFBP3 IGFBP4 IGFBP7 IGSF10 IK IL6ST INAVA INCENP IQSEC2 IRF2BP2 IRF9 ISCA1 ITGB4 ITM2C ITPR1 JAG1 JAK1 KDELR1 KDM3A KIF11 KIF21B KIF22 KIF23 KIF2C KLC1 KRT1 KRT10 KRT12 KRT14 KRT16 KRT17 KRT2 KRT3 KRT5 KRT6A KRT6B KRT77 KRT81 KRT9 LAMA5 LAMB1 LARP4 LENG1 LENG8 LGALS3BP LGMN LGR4 LIG1 LIPA LOC102724334 LONP2 LOXL2 LPAR1 LRPAP1 LRRC41 LTF MACF1 MAGED1 MAGED2 MAPK4 MAPRE3 MARCKSL1 MAT2A MBD1 MBTPS2 MCL1 MEF2D MET METTL15 MICALL2 MICOS10 MID1IP1 MKI67 MLF2 MLH1 MLPH MMRN1 MORC4 MORF4L1 MORF4L2 MOS MPLKIP MT-CO1 MTFR1 MTPN MTUS1 MUC5AC MUC5B MVK MYL6 MYO19 MYO1E MYO1F MYRF NACC2 NCAPD3 NCAPH NCOR2 NDUFAB1 NEDD9 NEK6 NEO1 NFU1 NOB1 NOP53 NOSIP NPC1 NR2C2 NRCAM NRG1 NRP2 NSA2 NUCB1 NUCB2 NUDT18 OAT OBSL1 ODAD3 OS9 OSBPL9 OXA1L P3H2 P4HA2 PATZ1 PBK PCDH9 PCED1B PCLAF PDCD4 PDE3A PES1 PFDN1 PFKFB3 PHF23 PHLDA2 PHLDA3 PLBD2 PLCH1 PLD3 PLIN2 PNO1 PNPO POLR2A POLR2L POMP PPP1R18 PRAME PRKCQ PRNP PROCR PRPF3 PRPF31 PRRC2C PRSS23 PSAP PTGS2 PTMS PTP4A1 PTPRF PUM1 QPCT RACGAP1 RAP1GDS1 RASSF8 RBM4 RBM42 RBP4 RCBTB1 RCOR1 RHOB RHOG RHPN2 RNF10 RNF114 RNF13 RNF167 RNF20 ROMO1 RPAP2 RPF1 RPL23 RPL38 RPL7L1 RPLP1 RPLP2 RRBP1 RRM1 RRN3 RRP36 RSAD1 RTF2 RYR3 S100A10 S100A11 S100A6 SARAF SART1 SC5D SCARB2 SCD SCLT1 SDC1 SEC24B SEC61A1 SEC62 SELENOS SERF2 SERINC1 SERINC3 SERPINC1 SERPINE1 SERPINE2 SFRP1 SH3BGRL3 SH3GLB1 SHCBP1 SHKBP1 SIRPG SLBP SLC16A1 SLC16A4 SLC39A10 SLC39A14 SLC4A1AP SMAD3 SMIM12 SMOX SMU1 SNRNP200 SNRPF SNUPN SPINT2 SPP1 SPTBN1 SPTY2D1 SQLE SQSTM1 SRP14 SRP9 ST6GAL2 STAT3 STEEP1 STMN1 SUPT6H SYF2 TACC3 TAF7 TAOK2 TAX1BP3 TBC1D30 TCEA2 TCEAL4 TCF12 TERF1 TERF2IP TEX2 TFAP4 TFB2M TFPI TFPI2 TGFBI TGOLN2 TIMM10 TIMM17A TIMM23 TK1 TM4SF20 TMA7 TMEM106B TMEM164 TMEM237 TMEM94 TMOD2 TMSB10 TMSB4X TNFAIP8 TNFRSF10A TOP2A TOX TPM1 TPM2 TPM4 TPPP3 TPX2 TRAPPC10 TREX1 TRIM25 TRIM28 TRMT112 TSEN34 TSKU TSPAN3 TSPAN4 TSPAN6 TSPYL1 TTC1 TTC39A TUBB8 TXNDC9 UBA52 UBE2E1 UBE2E2 UBE2E3 UBE2T UBL5 UGGT2 UNG USP11 USP22 UTP14A VCAN VHL VTN WWTR1 YAF2 YTHDF2 ZBED5 ZBTB4 ZC3H12A ZCRB1 ZFP36L1 ZFP36L2 ZKSCAN1 ZMAT2 ZMIZ2 ZMYM1 ZNF229 ZNF281 ZNF415 ZNF629 ZNF706 ZNHIT6

Column: pr4c00566_si_004.xlsx-Annotation_Phosphoproteome-Gene_Symbol
Genes (744): AAK1 ABCC2 ABCC3 ABCF1 ABI1 ABI2 ABLIM1 ACIN1 ACLY ADAM9 ADAR ADCY9 ADD1 ADD2 AFDN AFF4 AHCTF1 AHNAK AHNAK2 AHSG AKAP1 AKAP12 AKAP13 AKT1S1 ALDH1A1 ALKBH5 AMFR ANAPC1 ANKHD1 ANKRD17 ANLN ANP32A ANXA2 AP3D1 ARGLU1 ARHGAP1 ARHGAP12 ARHGEF1 ARHGEF2 ARHGEF28 ARHGEF7 ARK2N ARRB1 ATG9A ATP13A3 ATP2B1 ATRX ATXN2 ATXN2L AUP1 BAG2 BAG3 BAIAP2 BAZ1B BAZ2A BBX BCL3 BCL9L BCLAF1 BCR BICC1 BNIP3 BOD1L1 BUD13 BZW1 C12orf43 C1orf226 C9orf78 CAAP1 CAD CAMK2D CAMK2G CANX CAP1 CARMIL1 CASKIN2 CASP7 CAST CAVIN1 CAVIN2 CBX3 CBX4 CBX8 CCAR2 CCDC137 CCDC86 CCDC88A CCDC9 CD2AP CD2BP2 CD44 CDC42BPB CDC42EP4 CDC6 CDK12 CDK13 CDKL5 CDKN1A CDS2 CEBPB CEMIP2 CENPC CENPF CEP131 CFL1 CFL2 CHAMP1 CHD4 CIC CLASP1 CLASP2 CLIC1 CLINT1 CLIP1 CNOT12 CNOT3 CNTLN COIL CPSF1 CPSF7 CRNN CSDE1 CSPP1 CSRP1 CTIF CTNNA1 CTNNB1 CTNND1 CTPS1 CTR9 CTTN CWC25 CYB5R1 DCAF8 DCDC2 DDX17 DDX18 DDX21 DDX3X DDX41 DEK DENND4C DLG1 DLG5 DMTN DNAJB1 DNM1 DOCK5 DPYSL2 DPYSL3 DSG2 DSP DST DTD1 DTL DTX2 DYNC1LI1 DYNC1LI2 EAPP EDF1 EEF2 EEF2K EEPD1 EFTUD2 EGFR EGLN1 EHBP1 EHBP1L1 EHD2 EIF1AD EIF2S2 EIF3B EIF3G EIF4B EIF4E EIF4G1 EIF4G2 EIF5 EIF5B ELL2 EMD EML1 EML4 ENAH EPB41L1 EPB41L2 EPHB2 EPS15 EPS8 EPS8L2 ERBIN ERC1 ESCO2 ESF1 ESYT2 EXOC1 EXOC4 F11R FARP2 FASN FCHO2 FGD6 FHOD1 FKBP15 FLII FLNB FNBP4 FOXK1 FXR1 FZD6 GABRB3 GIGYF2 GJA1 GLYR1 GNL3L GOLGA5 GOLIM4 GOLM1 GORASP2 GPRC5A GPRC5B GPRC5C GPRIN3 GPS1 GRAMD1A GRAMD1B GRIK4 GSE1 GTF2F1 GTF2I GTF3C1 GTF3C2 GTPBP4 H1-3 H1-4 H1-5 H2AX HABP4 HCFC1 HDAC7 HDGFL2 HDLBP HIRIP3 HMGA1 HMGA2 HMOX1 HNRNPA1 HNRNPA2B1 HNRNPA3 HNRNPC HNRNPD HNRNPH1 HNRNPH2 HNRNPK HNRNPM HNRNPUL2 HRNR HSP90AA1 HSP90AB1 HSPB1 HTATSF1 IGF2BP3 IGFBP3 ILF3 INCENP INTS1 INTS12 IRF2BP2 IRS1 ITPRID2 IWS1 JARID2 JUN JUND KAT7 KCNAB2 KDM3B KDM5B KIDINS220 KIF13B KIF18B KIF21A KLC2 KLC4 KLF13 KPNA3 KPNA4 KPNA5 KRT1 KRT18 KRT19 KRT4 KRT6A KRT7 KRT8 LAMTOR1 LARP1 LASP1 LEMD2 LEO1 LIG1 LIG3 LIMCH1 LLGL2 LMNA LMO7 LRBA LRRFIP2 LRWD1 LSM14A LUZP1 LYAR LYN MACO1 MAF1 MAP1B MAP1S MAP2K4 MAP4 MAP4K4 MAP7 MAP7D1 MARCKS MARCKSL1 MARK2 MARK3 MAST2 MATR3 MAVS MBP MCM3 MCM3AP MCM4 MDH1 MECP2 MEF2D MELK MEPCE MFF MIA2 MICAL3 MISP MKI67 MLPH MPDZ MPRIP MRC2 MRPL1 MSH6 MTA1 MTCL1 MTDH MTFR1 MTFR1L MTUS1 MYBBP1A MYL9 MYO18A MYO1E NAA30 NAA38 NASP NBEA NBEAL2 NBN NCBP1 NCK1 NCK2 NCOR1 NCOR2 NECTIN2 NECTIN3 NEDD4 NEK9 NELFA NELFE NFIC NGEF NIBAN2 NIFK NKAP NMD3 NOC2L NOLC1 NOP16 NOP2 NOPCHAP1 NOSIP NPM1 NPTN NR2C2 NR3C1 NSD3 NSFL1C NSMCE3 NSRP1 NUCKS1 NUCLEOLIN NUDC NUFIP1 NUFIP2 NUMA1 NUMB NUMBL NUP107 NUP153 NUP188 NUP214 NUP35 NUP50 NUP98 OGFR OPTN OSBP OTUD7B PA2G4 PABIR1 PAF1 PAK2 PAK4 PALLD PALM2AKAP2 PAPOLG PARD3 PATL1 PCDH9 PCF11 PCIF1 PCM1 PCNP PCYT1A PDAP1 PDCD4 PDHA1 PDLIM5 PDZD8 PEX1 PGM3 PGRMC1 PHC1 PHF2 PHF3 PHIP PHLDB2 PHRF1 PI4KA PIK3C2A PKP3 PKP4 PLA2G4A PLEC PLEKHA6 PLEKHG3 PLEKHG4 PLEKHM1 PLEKHM2 PNN PNPLA2 POLR3C POM121 PPFIA1 PPHLN1 PPIG PPME1 PPP1R10 PPP1R12A PPP1R12C PPP1R14A PPP1R18 PPP1R7 PPP1R9A PPP2R5E PPP4R3A PRAG1 PRCC PRKAA1 PRKAR2A PRKD1 PRKD3 PRKRA PRMT2IP PRP4K PRPF38B PRPF40A PRR12 PRRC2A PRRC2B PRRC2C PSIP1 PSMA5 PSMD1 PSMD11 PSMD4 PSMF1 PSMG1 PTGES3 PTK2 PTMA PTPN12 PTPN2 PUM1 PUS7 PYGL RAB11FIP1 RAB11FIP5 RAB3GAP1 RAB3IP RAF1 RAI1 RAI14 RANBP2 RANBP3 RANGAP1 RAPH1 RB1 RBBP6 RBL1 RBM12B RBM15 RBM15B RBM23 RBM26 RBM39 RBM5 RBM6 RBM8A RBMX RBMXL1 RERE RETREG3 RGPD5 RGS10 RHBDF2 RHOH RIF1 RNF169 RNF213 RNPS1 RPL13 RPL14 RPL21 RPL23 RPL29 RPL34 RPLP0 RPLP2 RPP30 RPRD1A RPRD2 RPS11 RPS14 RPS18 RPS27 RPS28 RPS6 RPS6KA3 RRAGC RRBP1 RRP12 RRP15 RRP1B RRP36 RSF1 RSL1D1 RSRC1 RTN3 RTN4 SACK1G SACK1H SAFB SAFB2 SCAF11 SCAMP3 SCML2 SCRIB SDCCAG8 SEC16A SEC61B SEC62 SENP3 SEPTIN7 SERBP1 SERF2 SETD2 SF3B1 SF3B2 SGTA SGTB SH3GL1 SH3KBP1 SHANK2 SIPA1L3 SIRPA SLAIN2 SLBP SLC12A7 SLC16A1 SLC1A4 SLC26A2 SLC30A1 SLC35B2 SLC35G2 SLC39A10 SLC39A6 SLC4A7 SLC7A11 SLU7 SMAD2 SMARCA1 SMARCAD1 SMC3 SMCR8 SNIP1 SNTB1 SNX17 SON SP100 SPAG9 SPECC1 SPEN SPG21 SPP1 SPTBN1 SQSTM1 SRFBP1 SRRM1 SRRM2 SRRT SRSF1 SRSF10 SRSF12 SRSF2 SRSF3 SRSF4 SRSF5 SRSF6 SRSF7 SRXN1 SSB SSR1 STAT1 STMN1 STX12 SYAP1 SYMPK SYNJ1 SYNPO SYNRG SZRD1 TAB2 TACC2 TACC3 TANC2 TASOR TBC1D10B TCF20 TCOF1 TELO2 TERF2 TERF2IP TFAP4 THOC1 THOC5 THRAP3 TJAP1 TJP1 TJP2 TLK2 TMCC1 TMEM115 TMEM132A TMEM184B TMEM230 TMPO TNS3 TOMM22 TOP2A TOP2B TOR1AIP1 TP53BP1 TP53BP2 TPD52L2 TPPP TPR TRA2A TRA2B TRAM1 TRAP1 TRIM16 TRIM28 TRIM29 TRIM47 TRIP12 TRRAP TSC2 TXLNA U2AF2 UBAP2L UBE2E3 UBE2O UBR4 UFD1 USP15 USP32 USP36 USP5 USP8 UTP14A UTP18 VANGL1 VGLL4 VIM VPS13C WAC WASHC2A WASHC2C WASL XPO4 XRCC1 XRN2 YBX1 YIPF1 YTHDC1 ZBTB38 ZC3H11A ZC3H13 ZC3H18 ZC3H4 ZC3HAV1 ZC3HC1 ZCCHC8 ZDHHC5 ZFC3H1 ZFP36L1 ZFP91 ZMYND8 ZNF185 ZNF318 ZNF592 ZNF609 ZNF629 ZNF638 ZNHIT3 ZYX

Column: pr4c00566_si_005.xlsx-Proteome_Clusters-gene_ID
Genes (542): A2M ABCC11 ABCG2 ACE2 ACSL4 ACY1 ADGRG1 AHSG AK5 AKAP12 AKTIP ALAS1 ALDH3A1 ALDOC ALKBH6 AMD1 AMIGO2 ANLN ANTKMT ANTXR1 AP4M1 APLP2 APOB APP ARHGAP1 ARHGEF28 ARID4B ARL13B ARMCX3 ARPP19 ARSD ASPHD1 ATP13A1 ATP1B1 ATP1B3 ATP2A2 B2M B4GALT1 BASP1 BBX BLTP1 BNIP3L BRD2 BRSK2 BSDC1 BSG BTF3 BUD31 C19orf53 C5 C5orf24 CACTIN CALM3 CAPRIN1 CARHSP1 CBR3 CCDC57 CCDC80 CCN1 CCNA2 CCNB1 CCND3 CCNT1 CD46 CD59 CD63 CD81 CDC123 CDC20 CDC73 CDCA5 CDCA7L CDK1 CDK4 CDK7 CEACAM6 CEBPB CEBPZOS CFAP298 CHCHD2 CIRBP CKAP2 CLDN2 CLPX CLTA CLU CNTN1 CNTNAP3 COL18A1 COMMD7 COQ10B COX5A COX5B COX6B1 COX7C CPD CPLX2 CRIP2 CRIPT CRTAP CRYBG3 CSGALNACT2 CSNK1D CST3 CSTB CTR9 CTSB CTSD CTSF CTSL CTSS CUTA CWC25 CXCL5 CYBA CYBC1 CYP24A1 CYP51A1 CYTH1 DBI DDA1 DDX47 DDX56 DENND1A DERA DERPC DHFR DHX37 DHX40 DHX57 DKK1 DNAJA1 DNAJB6 DPAGT1 DSC2 DSG1 DSP DTL DUSP11 DYNLT1 EDC4 EDEM3 EDF1 EFR3B EIF1AX ELF3 EMC4 EMC7 EMP3 EPCAM EPPK1 ERH ESF1 ETNK1 EXT2 F2RL1 FA2H FADS1 FADS2 FAM168A FAR1 FBXO22 FBXW11 FCGBP FDX2 FEN1 FGB FGG FLG FLG2 FLYWCH2 FN1 FNDC3B FOXA2 FRMD3 FTL FUS GAK GALNT13 GEMIN5 GHITM GLIS3 GNB1L GNL2 GNL3L GNS GOLM1 GPKOW GYG2 H1-2 H2AC20 H2AC7 H2AJ H2BC12L H3-3A HBA1 HCCS HECTD4 HELLS HIGD1A HLA-C HLTF HMGN1 HMOX1 HNRNPDL HPGD HRNR HUS1 IGFBP2 IGFBP3 IGFBP4 IGFBP7 IGSF10 IK IL6ST INAVA INCENP IQSEC2 IRF2BP2 IRF9 ISCA1 ITGB4 ITM2C ITPR1 JAG1 JAK1 KDELR1 KDM3A KIF11 KIF21B KIF22 KIF23 KIF2C KLC1 KRT1 KRT10 KRT12 KRT14 KRT16 KRT17 KRT2 KRT3 KRT5 KRT6A KRT6B KRT77 KRT81 KRT9 LAMA5 LAMB1 LARP4 LENG1 LENG8 LGALS3BP LGMN LGR4 LIG1 LIPA LONP2 LOXL2 LPAR1 LRPAP1 LRRC41 LTF MACF1 MAGED1 MAGED2 MAPK4 MAPRE3 MARCKSL1 MAT2A MBD1 MBTPS2 MCL1 MEF2D MET METTL15 MICALL2 MICOS10 MID1IP1 MKI67 MLF2 MLH1 MLPH MMRN1 MORC4 MORF4L1 MORF4L2 MOS MPLKIP MT-CO1 MTFR1 MTPN MTUS1 MUC5AC MUC5B MVK MYL6 MYO19 MYO1E MYO1F MYRF NACA NACC2 NCAPD3 NCAPH NCOR2 NDUFAB1 NEDD9 NEK6 NEO1 NFU1 NOB1 NOP53 NOSIP NPC1 NR2C2 NRCAM NRG1 NRP2 NSA2 NUCB1 NUCB2 NUDT18 OAT OBSL1 ODAD3 OS9 OSBPL9 OXA1L P3H2 P4HA2 PATZ1 PBK PCDH9 PCED1B PCLAF PDCD4 PDE3A PES1 PFDN1 PFKFB3 PHF23 PHLDA2 PHLDA3 PLBD2 PLCH1 PLD3 PLIN2 PNO1 PNPO POLR2A POLR2L POMP PPP1R18 PRAME PRKCQ PRNP PROCR PRPF3 PRPF31 PRRC2C PRSS23 PSAP PTGS2 PTMS PTP4A1 PTPRF PUM1 QPCT RACGAP1 RAP1GDS1 RASSF8 RBM4 RBM42 RBP4 RCBTB1 RCOR1 RHOB RHOG RHPN2 RNF10 RNF114 RNF13 RNF167 RNF20 ROMO1 RPAP2 RPF1 RPL23 RPL38 RPL7L1 RPLP1 RPLP2 RRBP1 RRM1 RRN3 RRP36 RSAD1 RTF2 RYR3 S100A10 S100A11 S100A6 SARAF SART1 SC5D SCARB2 SCD SCLT1 SDC1 SEC24B SEC61A1 SEC62 SELENOS SERF2 SERINC1 SERINC3 SERPINC1 SERPINE1 SERPINE2 SFRP1 SH3BGRL3 SH3GLB1 SHCBP1 SHKBP1 SIRPG SLBP SLC16A1 SLC16A4 SLC35A4 SLC39A10 SLC39A14 SLC4A1AP SMAD3 SMIM12 SMOX SMU1 SNRNP200 SNRPF SNUPN SPINT2 SPP1 SPTBN1 SPTY2D1 SQLE SQSTM1 SRP14 SRP9 ST6GAL2 STAT3 STEEP1 STMN1 SUPT6H SYF2 TACC3 TAF7 TAOK2 TAX1BP3 TBC1D30 TCEA2 TCEAL4 TCF12 TERF1 TERF2IP TEX2 TFAP4 TFB2M TFPI TFPI2 TGFBI TGOLN2 TIMM10 TIMM17A TIMM23 TK1 TM4SF20 TMA7 TMEM106B TMEM164 TMEM237 TMEM94 TMOD2 TMSB10 TMSB4X TNFAIP8 TNFRSF10A TOP2A TOX TPM1 TPM2 TPM4 TPPP3 TPX2 TRAPPC10 TREX1 TRIM25 TRIM28 TRMT112 TSEN34 TSKU TSPAN3 TSPAN4 TSPAN6 TSPYL1 TTC1 TTC39A TUBB8 TXNDC9 UBA52 UBE2E1 UBE2E2 UBE2E3 UBE2T UBL5 UGGT2 UNG USP11 USP22 UTP14A VCAN VHL VTN WWTR1 YAF2 YTHDF2 ZBED5 ZBTB4 ZC3H12A ZCRB1 ZFP36L1 ZFP36L2 ZKSCAN1 ZMAT2 ZMIZ2 ZMYM1 ZNF229 ZNF281 ZNF415 ZNF629 ZNF706 ZNHIT6

Column: pr4c00566_si_005.xlsx-Phosphoproteome_Clusters-gene_ID
Genes (794): AAK1 ABCC2 ABCC3 ABCF1 ABI1 ABI2 ABLIM1 ACIN1 ACLY ADAM9 ADAR ADCY9 ADD1 ADD2 ADGRG1 AFDN AFF4 AHCTF1 AHNAK AHNAK2 AHSG AKAP1 AKAP12 AKAP13 AKT1S1 ALDH1A1 ALKBH5 AMFR ANAPC1 ANKHD1 ANKRD11 ANLN ANP32A ANXA2 AP3D1 ARGLU1 ARHGAP1 ARHGAP12 ARHGEF1 ARHGEF2 ARHGEF28 ARHGEF7 ARK2N ARRB1 ATAD2 ATG9A ATP2B1 ATRX ATXN2 ATXN2L AUP1 BABAM1 BAG2 BAG3 BAIAP2 BAZ1B BAZ2A BBX BCL3 BCL9L BCLAF1 BCR BICC1 BNIP3 BOD1L1 BZW1 C1orf35 C9orf78 CAD CAMK2D CAMK2G CANX CAP1 CAP2 CARMIL1 CASC3 CASKIN2 CASP7 CAST CAVIN1 CAVIN2 CAVIN3 CBX3 CBX4 CBX8 CCAR2 CCDC137 CCDC86 CCDC88A CCDC9 CCT2 CD2AP CD2BP2 CD44 CDC20 CDC42BPB CDC42EP4 CDK11B CDK12 CDK13 CDS2 CEBPB CEMIP2 CENPC CENPF CEP131 CEP170 CEP170B CFL1 CFL2 CHAMP1 CHD4 CHTF18 CIC CIRBP CLASP1 CLASP2 CLASRP CLIC1 CLINT1 CLIP1 CLIP2 CNNM4 CNOT12 CNOT3 COIL CPSF1 CPSF7 CRNN CRYBG3 CSDE1 CSRP1 CTIF CTNNA1 CTNNB1 CTNND1 CTPS1 CTR9 CTTN CWC25 CYB5R1 DAG1 DCAF8 DCDC2 DDA1 DDX17 DDX18 DDX21 DDX23 DDX24 DDX3X DDX41 DDX54 DEK DENND1A DENND4C DLG1 DMTN DNAJB1 DNM1 DNM1L DOCK5 DPYSL2 DPYSL3 DSG2 DSP DST DTD1 DTL DTX2 DYNC1LI1 DYNC1LI2 EAPP EDF1 EEF2 EEF2K EFTUD2 EGFR EGLN1 EHBP1 EHBP1L1 EHD2 EIF1AD EIF2S2 EIF3B EIF3G EIF4B EIF4E EIF4G1 EIF4G2 EIF5 EIF5B EMD EML1 EML4 ENAH EPB41L1 EPB41L2 EPHB2 EPS15 EPS8 EPS8L2 ERBIN ERC1 ESCO2 ESF1 ESYT2 EXOC1 EXOC4 F11R FAM91A1 FARP2 FASN FCHO2 FGD6 FHOD1 FKBP15 FLII FLNB FNBP4 FOXK1 FXR1 FZD6 GABRB3 GAPVD1 GCFC2 GIGYF2 GIT1 GIT2 GLYR1 GNL3L GOLGA5 GOLIM4 GOLM1 GORASP2 GPATCH4 GPR39 GPRC5A GPRC5C GPRIN3 GPS1 GRAMD1A GRAMD1B GTF2F1 GTF2F2 GTF2I GTF3C1 GTF3C2 GTPBP4 H1-3 H1-4 H1-5 H2AX HABP4 HAUS6 HCFC1 HDGFL2 HDLBP HEXIM2 HMGA1 HMGA2 HMOX1 HNRNPA1 HNRNPA2B1 HNRNPA3 HNRNPC HNRNPD HNRNPK HNRNPL HNRNPM HNRNPU HNRNPUL2 HRNR HSF1 HSP90AA1 HSP90AB1 HSPB1 HTATSF1 IGF2BP3 IGFBP3 ILF3 INCENP INTS1 INTS12 INTS3 IQSEC1 IRF2BP1 IRF2BP2 IRF2BPL IRS1 IRS2 ITPRID2 IWS1 JUN JUND KAT7 KCNAB2 KDM2A KDM3B KHDRBS1 KIDINS220 KIF13B KIF18B KIF1C KIF21A KLC2 KLC4 KPNA3 KPNA4 KPNA5 KRT1 KRT13 KRT18 KRT19 KRT3 KRT4 KRT6A KRT7 KRT8 LAMTOR1 LARP1 LASP1 LBR LEMD2 LEO1 LIG1 LIG3 LIMCH1 LLGL2 LMNA LMO7 LRBA LRRFIP1 LRRFIP2 LRWD1 LSM14A LUZP1 LYAR LYN MACO1 MAGED2 MAP1B MAP1S MAP2K4 MAP4 MAP4K4 MAP7 MAP7D1 MARCKS MARCKSL1 MARK2 MARK3 MAST2 MATR3 MAVS MCM3 MCM3AP MCM4 MDH1 MECP2 MEF2D MELK MEPCE METTL16 MFAP1 MFF MIA2 MICAL3 MISP MKI67 MLPH MPDZ MPRIP MRC2 MRPL1 MSH6 MTA1 MTCL1 MTDH MTFR1 MTFR1L MTMR12 MTUS1 MYBBP1A MYO18A MYO1E NAA30 NAA38 NAP1L4 NASP NBEA NBEAL2 NBN NCBP1 NCK1 NCK2 NCOR1 NCOR2 NDRG1 NECTIN2 NECTIN3 NEDD4 NEK9 NELFA NELFE NFIC NGEF NHS NIBAN2 NIFK NKAP NMD3 NOC2L NOLC1 NOP16 NOP2 NOPCHAP1 NOSIP NPM1 NPTN NR2C2 NR3C1 NRG1 NSFL1C NSMCE3 NSRP1 NUCKS1 NUCLEOLIN NUDC NUFIP2 NUMA1 NUMB NUMBL NUP107 NUP153 NUP188 NUP214 NUP35 NUP50 NUP98 OGA OGFR OPTN ORC1 OSBP OTUD7B PA2G4 PABIR1 PAF1 PAK2 PAK4 PALLD PALM2AKAP2 PAPOLG PARD3 PATL1 PCBP2 PCDH9 PCF11 PCIF1 PCM1 PCNP PCYT1A PDAP1 PDCD4 PDE8A PDHA1 PDLIM5 PDS5A PDZD8 PEX1 PGM3 PGRMC1 PHC1 PHF2 PHF3 PHIP PHLDB2 PHRF1 PI4KA PIK3C2A PKN1 PKP3 PKP4 PLA2G4A PLEC PLEKHA6 PLEKHG3 PLEKHG4 PML PNISR PNN PNPLA2 POLR1F POLR1G POLR3C POM121 PPFIA1 PPFIBP1 PPHLN1 PPIG PPME1 PPP1R10 PPP1R12A PPP1R12C PPP1R14A PPP1R18 PPP1R7 PPP1R9A PPP2R5E PPP4R3A PRAG1 PRCC PRKAA1 PRKAR2A PRKRA PROSER2 PRP4K PRPF38B PRPF40A PRR12 PRRC2A PRRC2B PRRC2C PSIP1 PSMA5 PSMD1 PSMD11 PSMD4 PSMF1 PSMG1 PTGES3 PTK2 PTMA PTPN12 PTPN2 PUM1 PUS7 PVR RAB11FIP1 RAB11FIP5 RAB3GAP1 RAB3IP RAI1 RAI14 RALGAPA2 RANBP2 RANBP3 RANGAP1 RAPH1 RASAL2 RASSF2 RAVER1 RB1 RBBP6 RBL1 RBM12B RBM15 RBM15B RBM25 RBM26 RBM39 RBM5 RBM6 RBM8A RBMX RELCH RERE RETREG3 RGPD5 RGS10 RHBDF2 RIF1 RNF169 RNF20 RNF213 RNPS1 RPL13 RPL14 RPL21 RPL23 RPL29 RPL34 RPLP0 RPLP2 RPP30 RPRD1A RPRD2 RPS11 RPS14 RPS18 RPS27 RPS28 RPS3A RPS6 RPS6KA3 RRAGC RRBP1 RRM2 RRP12 RRP15 RRP1B RRP36 RSF1 RSL1D1 RSPO3 RSRC1 RTN3 RTN4 SACK1G SACK1H SAFB SAMD1 SART1 SCAF11 SCAMP3 SCML2 SCRIB SEC16A SEC23IP SEC61B SEC62 SENP3 SEPTIN7 SERBP1 SERF2 SETD2 SF3B1 SF3B2 SGTA SGTB SH3GL1 SH3KBP1 SHANK2 SIPA1L3 SIRPA SLAIN2 SLBP SLC12A7 SLC16A1 SLC1A4 SLC26A2 SLC30A1 SLC35B2 SLC39A10 SLC4A7 SLC7A11 SLTM SLU7 SMAD2 SMARCA1 SMARCAD1 SMC3 SNIP1 SNTB1 SNX17 SON SOS1 SP100 SPAG9 SPECC1 SPEN SPG21 SPP1 SPTBN1 SQSTM1 SRFBP1 SRRM1 SRRM2 SRRT SRSF1 SRSF10 SRSF2 SRSF3 SRSF4 SRSF5 SRSF6 SRSF7 SRSF9 SRXN1 SSB SSR1 SSRP1 STAT1 STMN1 STX12 SUMO1 SYAP1 SYMPK SYNJ1 SYNPO SYNRG SZRD1 TAB2 TACC2 TACC3 TANC2 TARS1 TASOR TBC1D10B TCF20 TCOF1 TELO2 TERF2 TERF2IP TFAP4 THOC1 THOC5 THRAP3 TJP1 TJP2 TLE1 TLK2 TMCC1 TMEM115 TMEM132A TMEM230 TMX1 TNS1 TNS3 TOMM22 TOP2A TOP2B TOR1AIP1 TP53BP1 TP53BP2 TPD52L2 TPPP TPR TRA2A TRA2B TRAM1 TRAPPC14 TRIM16 TRIM28 TRIM47 TRIP10 TRIP12 TRRAP TSC2 TXLNA U2AF2 UBAP2L UBE2E3 UBE2O UBR4 UCK2 UFD1 UNG USP15 USP24 USP32 USP36 USP5 USP8 UTP14A UTP18 VANGL1 VIM VPS13C WAC WASL WDR20 WNK1 XPO4 XPR1 XRCC1 XRN2 YBX1 YIPF1 YTHDC1 ZBTB38 ZC3H11A ZC3H13 ZC3H14 ZC3H18 ZC3H4 ZC3HAV1 ZC3HC1 ZCCHC8 ZDHHC5 ZFC3H1 ZFP36L1 ZFP91 ZMYM2 ZMYND8 ZNF185 ZNF318 ZNF592 ZNF609 ZNF629 ZNF638 ZNF768 ZYX
